Paper: PMC5979357
Gene lists read by software from the paper's tables and supplementary files (Rummagene). Names were converted to human gene symbols, whatever the organism studied; row order is not kept.

Column: ijms-19-00978.nxml--Protein
Caption: to clinical outcome, are depicted for HPV-positive and HPV-negative tumors in Table 4 and **Table 5**  Proteins related to recurrence in HPV negative TSCC and BOTSCCWFDC2EGFMIAVEGFR-2EPHA2DKN1AANG2TNFRSF4TRAILCXCL11IL-1-ALPHA
Genes (7): TNFSF10, EPHA2, MIA, CXCL11, TNFRSF4, WFDC2, EGF
